Paper: PMC4641911
Source: Rummagene, which extracts columns of genes from supplementary tables. Genes are given as human symbols even where the study used another organism, and not in the table's order.

Column: fnins-09-00435.nxml--A
Caption: RADILRHOURIOK3RXRASIRT2SOS2SPRYD4SRSF1SSTSTC1SYT1SYT7TALDO1TANC2TM4SF19TMTC1TRIM41TSPAN1TTC37TYRO3UBE2E1WDR75YY2ZNF503ZNF512ZNF830
Genes (25): MAPK8IP3, DUSP23, CDC42, HRAS, FYN, CLTC, MAPK1, CDK4, BCR, MBL2, MAPK9, CASP10, MAPK10, MAPK14, KIT, BMP2K, CBL, GOLGA2, LYN, CD44, BLK, ABL1, MAPRE1, AKAP14, CCM2

Column: fnins-09-00435.nxml--Unnamed_1
Caption: RADILRHOURIOK3RXRASIRT2SOS2SPRYD4SRSF1SSTSTC1SYT1SYT7TALDO1TANC2TM4SF19TMTC1TRIM41TSPAN1TTC37TYRO3UBE2E1WDR75YY2ZNF503ZNF512ZNF830
Genes (26): MAGIX, KIF26A, MAPK15, HASPIN, INPP5J, PML, KIFAP3, MAST3, NT5C, MXD4, PATJ, LUC7L3, PRR4, PPFIA1, PROC, GPT, KIRREL1, LRP4, GRIN2C, LVRN, PTBP1, PLEKHM2, IL18R1, KIF1C, NUDT4, KRT6B

Column: fnins-09-00435.nxml--Unnamed_2
Caption: RADILRHOURIOK3RXRASIRT2SOS2SPRYD4SRSF1SSTSTC1SYT1SYT7TALDO1TANC2TM4SF19TMTC1TRIM41TSPAN1TTC37TYRO3UBE2E1WDR75YY2ZNF503ZNF512ZNF830
Genes (26): TMTC1, YY2, SPRYD4, SKIC3, ZNF512, SIRT2, ZNF503, SYT1, TALDO1, TRIM41, TYRO3, RIOK3, RADIL, SOS2, RXRA, ZNF830, SST, TANC2, RHOU, UBE2E1, SRSF1, STC1, TSPAN1, WDR75, TM4SF19, SYT7

Column: fnins-09-00435.nxml--B
Caption: RADILRHOURIOK3RXRASIRT2SOS2SPRYD4SRSF1SSTSTC1SYT1SYT7TALDO1TANC2TM4SF19TMTC1TRIM41TSPAN1TTC37TYRO3UBE2E1WDR75YY2ZNF503ZNF512ZNF830
Genes (23): AK7, CDKL2, ANP32E, AXL, ACYP1, ACP4, CAMK1, ADCK1, BMPR1B, CDK20, BCKDK, ALPP, AURKB, CDC42BPG, BUB1, ALPK2, CDC42BPA, CDK11A, CDKN1B, ADCK5, ANGPT4, CDC25A, BMX

Column: fnins-09-00435.nxml--Unnamed_3
Caption: RADILRHOURIOK3RXRASIRT2SOS2SPRYD4SRSF1SSTSTC1SYT1SYT7TALDO1TANC2TM4SF19TMTC1TRIM41TSPAN1TTC37TYRO3UBE2E1WDR75YY2ZNF503ZNF512ZNF830
Genes (23): MTMR1, MAPK15, NEK11, NEK2, MKNK2, MAPKAPK5, MKNK1, MPP2, MAP3K8, MYO3B, NME2, NLK, MALT1, MARK4, LAMTOR3, MAP2K7, LCP2, MAP4K2, MAPK11, MAST1, MAP3K13, MAP4K3, MAP3K2

Column: fnins-09-00435.nxml--Unnamed_4
Caption: RADILRHOURIOK3RXRASIRT2SOS2SPRYD4SRSF1SSTSTC1SYT1SYT7TALDO1TANC2TM4SF19TMTC1TRIM41TSPAN1TTC37TYRO3UBE2E1WDR75YY2ZNF503ZNF512ZNF830
Genes (25): PINK1, PAPSS1, PDK4, PI4KB, PFKP, PPP1R2C, PHKG1, PIP5K1A, PPM1L, PPP2CA, PAPSS2, PHKG2, PAK1, PPM1F, PDGFRA, PPM1D, PANK3, PPP1R11, PAK3, NRG3, PKLR, NRBP1, PI4KA, NPR2, PAG1

Column: fnins-09-00435.nxml--Unnamed_5
Caption: RADILRHOURIOK3RXRASIRT2SOS2SPRYD4SRSF1SSTSTC1SYT1SYT7TALDO1TANC2TM4SF19TMTC1TRIM41TSPAN1TTC37TYRO3UBE2E1WDR75YY2ZNF503ZNF512ZNF830
Genes (25): PRKCSH, PPP3R1, PTPRT, PXK, PRKAG1, ROCK1, PTP4A1, PPP2R5E, PTP4A3, PRAG1, PRKAG3, PTPRN2, PTPRD, PTPRA, PTK2, PRPS1L1, PTK7, PTPRF, PTEN, PRKCE, PRKX, PTPN14, PPP2R2B, RIPK2, PTPRU

Column: fnins-09-00435.nxml--Unnamed_6
Caption: RADILRHOURIOK3RXRASIRT2SOS2SPRYD4SRSF1SSTSTC1SYT1SYT7TALDO1TANC2TM4SF19TMTC1TRIM41TSPAN1TTC37TYRO3UBE2E1WDR75YY2ZNF503ZNF512ZNF830
Genes (24): SQSTM1, TWF2, STK32A, RPRD1A, TGFBR1, TNIK, TSKS, SRMS, SPHK1, ROS1, SRPK2, STK40, RPS6KB1, STK36, TRPM7, SHPK, SCYL3, TESK1, RPS6KB2, STK4, TRIB1, TAOK2, TNS3, TTK

Column: fnins-09-00435.nxml--Unnamed_7
Caption: RADILRHOURIOK3RXRASIRT2SOS2SPRYD4SRSF1SSTSTC1SYT1SYT7TALDO1TANC2TM4SF19TMTC1TRIM41TSPAN1TTC37TYRO3UBE2E1WDR75YY2ZNF503ZNF512ZNF830
Genes (6): YWHAH, VRK3, TXK, WNK3, ULK4, MAP3K19

Column: fnins-09-00435.nxml--C
Caption: RADILRHOURIOK3RXRASIRT2SOS2SPRYD4SRSF1SSTSTC1SYT1SYT7TALDO1TANC2TM4SF19TMTC1TRIM41TSPAN1TTC37TYRO3UBE2E1WDR75YY2ZNF503ZNF512ZNF830
Genes (24): STPG1, EPDR1, DENND4C, ARHGAP44, CCDC124, CCN2, GLRB, AKAP5, CLSTN3, CKAP2, CCR4, ARHGAP32, ABHD1, ABHD5, COPB2, AR, FAM177B, C1S, ACTR3, GPBP1, B3GAT2, COPG1, CLPB, ARHGAP12

Column: Table1.XLSX-Tabelle1-Interactions_that_build_the_network_in_Figure_2A
Caption: style. The list of the interactions in this network are provided in Supplementary Table **S1**  Click here for additional data file
Genes (228): PRKAG1, PTK2, IRS1, CDK5R1, PAPSS2, KBTBD7, KASH5, PATJ, ARPC1B, ROCK1, CSNK1E, ACTR3, SRSF1, MAPK8IP3, SYT1, STK40, PPFIA1, MAPK15, PYM1, EIF2AK2, RIOK3, CALM1, MARK4, PRKDC, VRK3, MAPK11, HSP90AA1, BMPR1B, GLRB, YWHAB, TCP10L, RELA, BCL2, MAPK8, EEF2K, TRIM41, CUL3, CDC25A, DGKH, PAPSS1, CDKN1B, KCNIP4, PTPRC, MAPK10, ALPP, SH3RF1, PPP1R11, PTPN14, MAP2K3, NUAK2, PPIL2, TRAF2, EXOSC10, MAPKAPK2, PFKP, RIPK2, TSSK2, CDK2, PTBP1, PPM1F, MAP3K7, IL18R1, DDIT3, RPS6KB1, YWHAH, CSNK2B, UBQLN1, APP, TNFRSF1B, IGFBP7, STK36, CSNK2A1, UBQLN4, SQSTM1, PTPRF, MECOM, TNIK, JUN, MKNK2, TWF2, BAD, MDM2, SRPK2, RAC1, RYK, MAP3K8, SLC12A3, CLPB, TXN, UBE3A, BUB1, GOLGA2, HK1, ARRB1, LYN, EZR, RPS6KB2, MAP2K7, PARD6A, CAPNS1, BRCA1, FYN, MAPK13, EPHA8, PDIA2, PRKCA, TALDO1, PRPH, TRIM2, COPS5, LUC7L3, GADD45A, AR, ZAP70, NFE2L2, HRAS, KIFAP3, CDC42, FGFR1, CSNK1G2, EGFR, PPP2CA, MAST3, HSPB1, MOV10, GSK3B, MAP2K6, MAP3K1, NXF1, PRKCE, ATM, PRPSAP1, CCL5, CCN2, RNF2, ABL1, EPHB1, CLTC, PAK1, APOE, PRKCZ, ITK, IGF1R, MAPK14, HCK, LAMTOR3, HSPB2, TGFBR1, PTP4A3, KIRREL1, FBXL12, CD44, FAS, IFIT3, DLG4, RIPK1, UNC119, PML, DAXX, MAP3K5, FBP1, LCP2, RAF1, PDGFRA, STK4, PRKD1, IKBKE, CDC25B, ELAVL1, CERT1, BLK, PLCG2, CDK4, MAST1, MAPT, CDK5, PPP3R1, KEAP1, ERBB3, NFKBIB, MAPK1, BMX, ANGPT4, COPG1, SRC, ZDHHC17, ACTN2, EPHA1, AXL, COPB2, NCOA3, TSSK3, RGS2, PTK7, PLCG1, CAPN1, RXRA, CAPN2, SIRT2, PIK3C2B, PTP4A1, PDCD10, NME2, BID, CSNK1D, MAP3K20, PTEN, MBL2, FADD, MAP2K4, JUND, DLG3, BCR, NEDD9, MAP3K11, CBL, ATF4, ITPKB, TXNRD1, AURKB, FBL, MALT1, CDK1, PRKACA, ITSN2, TRIM63, MAPK9, ZFP36

Column: Table1.XLSX-Tabelle1-Unnamed_2
Caption: style. The list of the interactions in this network are provided in Supplementary Table **S1**  Click here for additional data file
Genes (390): CCR4, GPBP1, PXK, YY2, SKIC3, RXRA, TSSK3, C1S, SIRT2, TXN, ABHD5, PRKAG3, TNIK, KIFAP3, DENND4C, GPX3, PRPH, ITK, MAP3K13, MAP4K3, CDK5R1, ACYP1, TRAF2, RPRD1A, TANC2, MAPK11, DAXX, CDKL2, SYT7, CSNK1G1, PRKDC, PTK2, CHKA, APOE, FBXL12, NLK, GPT, CLSTN3, BID, BCL2, GALK1, RIPK2, CDC42BPG, NFE2L2, RADIL, TWF2, PLCE1, AR, RIPK1, CSNK1G2, RELA, CAPNS1, HIPK4, CLK1, UNC119, MAPK9, KIF1C, PLCG2, PTPRF, CCN2, MAP2K7, DUSP4, MEF2C, EGFR, RPS6KB2, PTPRA, ADCK1, SUPT20H, ULK4, PHKG1, CDK1, PRKD1, SOD1, STYX, PAK4, MAST3, MYO3B, MAPT, ACTR3, PTPRU, MAPKAPK5, ROCK1, ERBB3, FBP1, MKNK2, PDIA2, RNF2, NPR2, MAP3K8, EXOSC10, MAP3K5, CSNK1D, SH3RF1, TMED7, PATJ, HIPK3, INPP1, CDK2, ATF6, TCP10L, MAPK1, RYK, PTP4A3, BLK, PTPRD, MKNK1, DLG4, MAP3K2, ERN2, WNK3, LUC7L3, ITPKB, GRIN2C, PPP2R2B, IL37, AKAP5, ZFP36, LATS1, CDK11A, DGKQ, CDC42BPA, KRT6B, EIF2AK2, UBQLN1, NEFH, IGBP1, NEK11, CASP12, VRK3, DGKH, IKBKE, BTNL8, PINK1, ITPKA, NCOA3, PRPSAP1, MAPK8IP3, YWHAB, PRKAG1, COPS5, NEK2, UBE2E1, RGS2, FLT3, FADD, CDC25A, NEFM, MAPKAPK2, HK1, PLCG1, GSK3B, MXD4, CDK20, CSNK2B, PTPRN2, FBL, MAPKAPK3, KHK, DUSP1, CAPN1, MAGIX, DUSP2, MAPK13, MASP2, CAPN2, MAPK12, COPB2, SHPK, CD44, CASP10, PDCD10, CSNK1A1L, PPP2R5E, MAPK14, BCR, MOV10, PTP4A1, GAP43, NFATC3, AURKB, JUND, MAP2K6, MAPRE1, RAC1, ZDHHC17, PTK7, TBCK, CBL, NXF1, PTEN, PTPRN, TIE1, CKM, ZNF830, MAPK8, MAP3K20, SST, BAD, LVRN, GTF2H1, KIF26A, SOS2, AXL, PRAG1, HASPIN, MPP2, CCL5, STK4, MAPK10, APP, ADCK5, SPHK1, EPHA8, CDKN1B, NRBP1, NEDD9, PRKCSH, ATM, EPHB1, PRKCZ, PPFIA1, PDGFRA, FBP2, TRRAP, PAK3, TPD52L3, FGFR2, ROS1, ARHGAP12, ARPC1B, UBE3A, MAP3K1, HSPB2, TXK, EEF2K, SLC12A3, PIK3C2B, CUL3, PROC, TNS3, PI4KB, SRPK2, CXCL10, SQSTM1, MAST1, KBTBD7, PAPSS2, CDC25B, TGFBR1, LAMTOR3, TSSK2, PRKX, SRC, MARK4, MALT1, PYM1, PAPSS1, LRP4, PTPN14, ZNF512, MAP4K2, DMPK, FYN, ZAP70, TRIM63, PARD6A, PPP2CA, JUN, TTK, PML, SCYL3, PRKCE, HRAS, DUSP23, PFKP, CACNA1A, HCK, SPRYD4, EPDR1, ABL1, TLR4, RPS6KB1, PAK1, DGKD, PPIL2, ADORA2A, LYN, IGF1R, BMP2K, LCP2, MAPK15, TSPAN1, EZR, NUDT4, PRKACA, PANK3, ZNF503, BMX, MAP3K7, INPP5J, PSPH, MTMR1, NT5C, PRPS1L1, CSNK2A1, TALDO1, TAOK2, HSP90AA1, NUAK2, UBQLN4, PLK3, PPM1L, CCDC124, TXNRD1, TNFRSF1B, MDM2, BMPR1B, GOLGA2, DDIT3, AK4, PAG1, CAMK1, TYRO3, RIOK3, DUSP22, DGKZ, MAP2K3, SRMS, KIT, DUSP8, CALM1, CDK5, TRIB1, PPM1D, CLTC, PRKCA, HSPB1, WDR75, CSNK1E, ELAVL1, EPM2A, ITSN2, DCLK2, PTBP1, TMTC1, DUSP6, NFKBIB, PTPRT, SSH1, KEAP1, FAS, LPL, CKAP2, IFIT3, GPX1, MAP3K11, ARRB1, FGFR1, ARHGAP44, PPM1B, RAF1, PDK4, MAP3K19, KCNIP4, PIP5K1A, ABHD1, ARHGAP32, SRSF1, TRIM41, IRS1, ERN1, YWHAH, TRPM7, HIPK1, CCM2, PRR4, STK40, ALS2, ATF4, PKLR, CDK4, PHKG2, ANP32E, BCKDK, TESK1, AKAP14, PI4KA, NFATC1, IGFBP7, TSKS
